Paper: PMC11737006
Gene lists read by software from the paper's tables and supplementary files (Rummagene). Names were converted to human gene symbols, whatever the organism studied; row order is not kept.

Column: SMS-35-e70018.nxml-TABLE_1-Gene
Genes (23): CCL20, CCL3, CCL3L1, CCL4, CCL4L2, CDK11A, CXCL2, CXCL8, DNAI1, FOS, G0S2, HSPA1A, IER3, IL1B, JUN, LYZ, MARCKS, MLST8, PIM1, PLAUR, PTGS2, SERPINA1, SOD2

Column: SMS-35-e70018.nxml-TABLE_2-Gene
Genes (24): CAVIN2, CCL3, CCL3L1, CCL4, CCL4L2, CDK11A, CXCL2, CXCL8, CXCR4, DNAI1, HSP90AA1, HSPA8, IER3, IL1B, JUNB, MLST8, MYC, NKG7, PF4, PIM1, PPBP, RGS1, RPS10, TNFAIP3

Column: SMS-35-e70018-s001.xlsx-Table_S4-Gene
Genes (38): CAVIN2, CCL20, CCL3, CCL3L1, CCL4, CCL4L2, CDK11A, CXCL2, CXCL8, CXCR4, DNAI1, FOS, G0S2, HLA-DRA, HSP90AA1, HSPA1A, HSPA8, IER3, IL1B, JUN, JUNB, LYZ, MARCKS, MLST8, MT-CO1, MT-CO2, MYC, NKG7, PF4, PIM1, PLAUR, PPBP, PTGS2, RGS1, RPS10, SERPINA1, SOD2, TNFAIP3
